Gene lists read by software from the paper's tables and supplementary files (Rummagene). Names were converted to human gene symbols, whatever the organism studied; row order is not kept.

Genes (10): RBM10, EGFR, TTN, MUC4, TP53, MUC16, FLG, AHNAK2, FLNC, MUC12
Column: mmc2.xlsx-S1B-Unnamed_2
Caption: Table S1. Clinical information, clustering, and differential expression analysis of 88 Taiwan LUAD patients, related to Figure 1

Genes (19): IGFN1, OR2T2, MUC4, FLG, ABCA13, MUC16, MUC5B, RBM10, MUC17, TTN, OBSCN, TP53, FLNC, AHNAK2, MUC12, SVEP1, DNAH7, EGFR, FAT1
Column: mmc2.xlsx-S1C-Unnamed_1
Caption: Table S1. Clinical information, clustering, and differential expression analysis of 88 Taiwan LUAD patients, related to Figure 1

Genes (1995): LRWD1, LONP2, H2BC5, DBNDD1, TMEM201, EHMT2, MAOA, ZNF285, CPB2, FAM227B, TBCB, VPS37C, CHRDL1, DHRS11, KIAA0408, H2BC17, PDS5A, DLG2, RFTN1, GAPDH, LMNB2, PLK2, ATF5, CLIC1, MYBPHL, CCNT1, PSMB8, LMF2, ULBP2, FTSJ1, DSP, ADRM1, AURKAIP1, RAB11FIP2, LAMA3, MCU, AP2A1, ZNF385C, PSMD13, IGF2BP3, HDAC1, COBLL1, BBS4, PARP1, TSEN34, PLA2G10, KANTR, TXLNA, RUSC1, AUH, CYP21A2, CRABP1, TNC, TNIP1, CHD9, EIF6, CENPA, ZNF23, ARMH3, CSGALNACT2, H1-5, ESYT3, WDR62, AARS2, TMEM218, MAP1S, SPDEF, TBC1D12, INTS1, HIRA, AGPAT4, VGLL4, DNMBP, KCNAB1, GNB1L, KCTD18, ZSCAN21, KATNBL1, BOD1L1, ASF1B, SKIC2, TREM2, CDYL, DAXX, SNX2, SOX7, RCHY1, ACSM6, PDIA4, SLC22A3, TRIM28, GMNN, CDR2, FMN1, NKIRAS2, PDAP1, RUFY4, NACC1, PTPN13, RBPMS2, ADAMTS9, EIF5AL1, NFKB1, PYCR1, CASTOR2, NLRP1, BCLAF3, ZNF385B, EPHX4, SEC23A, MOV10, LILRB4, STAT1, PORCN, ATP13A2, PHF21A, BEND5, SHLD1, CCDC32, SLC30A4, MICU2, RHBDF2, OR2A4, RUFY2, ZNFX1, MND1, IMMT, BCL2L12, MPZL2, SUPT16H, LONP1, RCC1L, CPEB2, LARP1, CAPN7, GCAT, CSTF2, CCHCR1, APOL6, RAC3, ATF7IP2, TNRC18, TRIM9, MTHFD1, NR5A2, PAFAH1B3, MEF2A, CCDC7, PPP1R12B, TMC7, EPRS1, TNKS2, ICMT, EYS, SHC3, PRG4, RBM45, CAMK2D, SPMAP2L, DDR1, FASLG, ARHGDIA, CPEB4, FGF2, MFAP2, CATSPERE, PPM1G, ST3GAL5, CD7, EGLN3, CDK5, CARD19, RPP30, CENPE, TERF2IP, PCDHA4, TOX4, CCDC22, TMEM161A, APH1B, PLK1, WIPI2, PPP3CC, GK, PP2D1, SLC25A36, U2AF2, SMC5, BRPF3, DBF4B, H2AC16, SMO, PHC3, RING1, TLR5, POLR1A, PCLAF, PIMREG, LEAP2, PHKB, FAM111B, ABRAXAS1, SHKBP1, SHH, MEGF11, PPP3CB, LRRC36, KCTD9, ZNF791, ACADSB, GPALPP1, ZNF397, ETAA1, MAPK8, KIF14, CCNB2, PLLP, ZNF596, RFC4, NFATC2, CBR4, RIC8B, DSN1, C1RL, ATP11A, TRIM13, ZNF91, UBR1, ZRANB1, DHCR7, WDR53, HOXD13, BNIP2, MCM6, RPAIN, LRRK2, THAP4, TBX5, RBL1, APOL2, DTX2, AP3S2, WDR48, POLE4, FAM76B, MTX1, USP47, PPWD1, FKBPL, SERPINB10, USP45, MAMSTR, STEAP1B, SMPD4, PPP1R3G, RALY, ZNF248, CYRIA, KCNK3, FOXK1, IQGAP3, EPHB1, PPP1R18, C4BPA, THRB, NONO, LMO3, NCAPH, MXRA8, E2F1, ZNF229, HDLBP, PTGFR, LY6E, INSYN2A, TPX2, ZDHHC16, JMJD1C, ADAM15, FADS2, NDC80, CSTF2T, MCM4, PSMA7, CCDC134, MED13L, GATA6, MRPL55, PCDHA1, POLD1, BLTP3A, TRPV5, SPTSSB, KIN, ST3GAL6, DAP3, NELFE, FAM171A2, TSPAN7, ZNF19, YAF2, ISG15, YDJC, ZNF33A, HMGA1, FANCA, CCNF, AP5S1, PDZD9, CCN4, BLTP1, MBOAT7, MICAL2, FAM178B, GCC2, ERI3, TTC14, ADK, IFT88, CALB1, NCKIPSD, DTYMK, PPM1B, FAM20C, LRRC7, COL11A1, HOPX, NDUFA3, DCUN1D3, MOGS, ERCC5, DUSP11, SLC34A2, POLR2I, CPM, GLDN, FBXO6, NFKBIE, ZFAND3, FANCI, ANKHD1, IDO1, MASP2, TVP23C, MRPL12, FZD9, MRPS12, CYP3A5, ABCF1, MEGF8, EZH2, GABRE, CYP4A11, SLC51A, ERVK3-1, HMGN2, CENPL, NSD3, NBEAL1, DPP8, SSBP4, KLHDC1, BATF, ZMYM5, SCN1A, ZWINT, CLPX, ANKDD1A, SLC9A3, HARBI1, PIGR, RBM44, VPS13C, STRIP1, CEACAM3, GLS, NTNG2, CAB39L, H2AC8, BABAM1, RCAN2, C1QL3, COMMD3, MSH2, ESRRA, UBE2D3, GAREM1, MLLT10, PIF1, E2F2, AMPD2, PLAU, TSPYL2, PREB, UBE2Z, ADAM22, ABCF2, ATF6B, ZIK1, IPO13, ZNF683, CCP110, PSENEN, ANLN, BAG6, MAMDC2, PLB1, ARID2, ENAM, MDM2, DAPK1, AURKA, NOSIP, AREG, ESPL1, EFNA4, TMEM132A, ARHGAP11A, BMP2, ZNF282, RANBP1, CDC37L1, CLU, SLC38A12, SNX30, HSPA1B, ARID4A, MED22, DUSP23, CHAF1B, ZC3H4, TCF7L2, DENND3, SGCB, XRCC1, FGFR2, HNRNPDL, TRPM7, PSMB5, ADAP1, EIF3B, DIAPH2, TMEM250, P2RY6, GART, PSMC4, ANK2, GAS2L1, DBN1, LARP4B, MFN2, COL4A4, IL4I1, PSMD3, PLOD1, PLPP5, TEDC1, RFXANK, TUBB, WAPL, CRTAC1, MAPK13, NUP188, CTDSPL, HNRNPUL1, CCDC167, RCC1, H2BC13, PSMG3, RHBDD3, SNX8, CDK1, FKBP1C, TEDC2, ZG16B, NCAPD3, TRIM27, NSMCE4A, NUP205, CENPU, MANBAL, CCDC97, PRPF4, FLRT3, BFSP1, PCYT2, RAVER1, KIF15, GPR37, ZNF136, CASP2, GNRH2, CD207, SIRT2, HSPB8, CAVIN2, KPNA2, TMEM87A, FOLR1, ORC6, GMPPA, UHRF1, CORO1B, RBM42, ERCC2, LIME1, PTAR1, DDTL, CCDC186, TBX15, TFCP2L1, GEMIN8, GANC, FAM50A, NUP62, CELF2, SLC25A22, SPART, GUSB, SLC6A9, C7, DYNC2I2, SNRPN, BBLN, CRTC3, JHY, ATP1A2, FBN2, DNAAF5, ERGIC3, UBE2T, MLYCD, SNRPB, PON1, NUP58, COASY, TGFBR2, SMARCC1, DDX56, CPEB3, CIAO1, FMO5, FHL1, KAT6B, PDCD1, ATAT1, CFLAR, ZFAND6, WDR11, DCAKD, GPS1, BUD23, PPIF, BIK, PCDHGA1, ZRANB2, ANKRD31, SIAH1, ACLY, CCDC39, WDR76, SLC26A9, TOMM40, PTTG1, CGNL1, PACSIN1, MDFI, SPATS2L, PAN3, PAQR5, NOC3L, SLC24A5, TSKU, HMG20B, CDK16, FAM228B, EFTUD2, CD44, ERBB4, PSRC1, FAR1, INCENP, INAFM1, XPA, WASHC3, FNTB, ZNF44, GPR82, PRRC2A, TRNT1, FAM131B, CHRM5, YTHDC2, TJAP1, STIL, ASPA, GPAT2, CD320, KIAA2013, H3C10, PTCH1, PKP3, CFAP221, ZNF628, ATRNL1, FARSA, H4C11, RPS19BP1, PRKG1, AEBP2, CARS1, GNB2, PLCXD3, N4BP2L2, LRFN2, CACNA2D2, BTAF1, H3C8, CXCL11, MRPS18A, HIF1AN, H2AC12, IL12RB2, VEGFA, PSMD4, TYMP, SHISAL2B, OR5P2, CDCA5, ADRA1A, SPATA1, PFDN6, HDAC3, ALDOA, H1-2, H2BC21, AKAP13, TTYH3, ARHGEF19, PIBF1, FAM47E, NFKBIL1, GLCCI1, USP6NL, NSUN5, SPC24, NUBP2, SIN3A, ROBO2, CEP112, EFCAB13, PEX6, MYL1, PPP4R4, EPS8, TMUB1, MYBL2, JUN, C6orf62, XPC, SRPX2, CACNB2, NKIRAS1, NSUN3, SLC2A8, ASB14, EOLA1, LRMDA, TUBG1, SLC18A2, VCP, PFKFB4, ZDHHC3, COPG1, CAST, ADGRF1, GTPBP2, FOXO1, LHX2, TMEM81, SNRNP200, CDKL5, APOL1, ANKRD30BL, TRIM23, CNIH2, ACVR1B, RPP40, MCM7, FGD4, NTMT1, MMAA, NEURL3, OXCT1, LHFPL5, ATAD3A, SACM1L, ATG12, TBX4, RNASEH2A, PXK, CLDN18, SLC2A1, BID, OTUD7A, SKA1, CENPM, HROB, CNP, MEX3D, MGP, ART4, CYP2R1, MEA1, HSD17B6, CALML4, ALKAL2, XRCC2, ZNF280D, LYRM1, CPSF4, TOE1, GALNT6, BEND7, MS4A2, FHL5, TSEN2, IRAK1, NAIF1, MCRIP1, GUK1, PDE4D, DIAPH1, RTN4R, DRP2, SCN7A, NDNF, KLHDC3, WRAP73, ATOH8, CDK2, NCAPH2, BRCA1, UBE2M, ZMYM6, ECE2, ZBED5, EYA2, PLSCR4, THUMPD1, BUB1B, TMEM86B, FOXF2, TCF19, UNC119, LASP1, RIPPLY3, USP8, TMEFF2, ZMAT3, ZNF706, OFD1, SCTR, CYFIP2, CENPK, PEBP4, DNAJB14, ZNF530, B4GALT2, ATAD2, MBLAC1, CDC7, USP3, SIGLEC10, EPB42, LMNB1, KRT8, ADAMTSL3, POFUT1, SIRT1, FUOM, XYLT2, FRA10AC1, LHFPL3, CNNM2, TM7SF2, PCDHA11, PHETA1, POMK, H2AC15, PLIN2, SDSL, TPRN, ITGB6, CGAS, BRINP2, EMC9, TOMM40L, CDKN2A, WDHD1, KREMEN2, PCDH11Y, UNC13C, ZBTB44, ANKRD12, MUCL3, PRPF31, VPS13A, SPATA2L, THSD7B, DLC1, STRA6, TROAP, CDC25C, SUV39H1, DISC1, CENPB, CERS5, ISY1, GATD3, GARIN1B, GBP1, GRIN2D, UNG, MDK, SLC39A7, RCN3, PKMYT1, AGPAT3, YIF1B, ZNF441, USP39, KBTBD11, PCBD2, ZFP3, DCAF8, SLC24A1, DKC1, GLS2, SOX6, TPRA1, RACGAP1, BRAT1, TTN, ZFC3H1, SLC9C1, SLC25A30, CEP55, PPP2R5D, CRIP2, LRP8, BRIP1, GSS, PUS10, RSPO2, DENND4A, SIVA1, SPA17, AREL1, RS1, HDHD5, ADAMTS8, ATF7, MAP2K2, SNX1, VXN, WHR1, PTK7, CLDN9, PSMB3, GPM6B, AKR1C1, ZNF25, PCNA, ASPM, SMARCB1, NRGN, SLC25A39, CLDN4, GPC5, CES1, CYP2B6, CDCA4, STX1A, MAP3K15, POMT2, DUSP9, PCDH15, IKBKG, RELL2, HPDL, FANCE, SNX22, FBXO38, FAM174C, HNMT, HSD11B1L, CXCL10, LZTR1, MECOM, HCFC1, LRRC42, CLK4, ANXA4, RGL2, FRY, BBIP1, MAN1B1, SLC7A11, RNFT2, MATN2, MTMR9, HDGFL3, FNDC3A, ADM, KIF2C, ITPR2, ISCU, EIF4G1, CUL7, DRAM1, ZNF418, NUP85, TMEM220, TUBA1B, PCGF2, ILRUN, MZT2B, SYCP3, SLA2, HLA-C, PWP2, H3C3, RHOC, TDRP, EMCN, ZSWIM3, STRN4, POLK, ARMC6, SESN1, SPOUT1, ERBB2, PRCC, ILK, ANKRD49, CADM4, HELZ2, TBCK, RIC8A, USP18, UBE2C, PEDS1, FKBP10, DNPEP, RFX7, SIRT6, REPIN1, RNF187, TMEM61, TSLIG3B, GSDMC, SEC16A, ZNF536, PAXX, ENO1, CCDC91, AP1AR, CC2D2B, UBA1, BOLL, SHLD2, ALDH2, RYR3, C2CD4B, DDX49, MED17, RBIS, CCDC141, SP8, TBC1D5, PIGT, TARS3, RCC2, EIF4A3, ZNF383, MCM2, NUSAP1, MEF2C, EME1, CCPG1, SMARCD2, CAD, CDRT4, USP12, POLA2, WDR45B, PSMA5, UBL3, ANK3, STMN1, UBA5, PIGH, NOC2L, SLC1A5, AHCYL2, TMEM37, GUCY1A2, ARG1, DHX32, LIG1, WRNIP1, OAS1, CCNDBP1, EMID1, TMEM214, ESS2, POU2AF3, NAT14, AASDH, MBD3, TTC19, SCARA5, AGT, KHSRP, PCDHAC1, TRIM26, NAA16, POC5, LRR1, IHO1, FASTKD4, CENPI, OSM, BTN3A2, SLC39A8, CALML5, CDCA8, STOML1, TIMM8A, CHST12, CNOT6L, NOP9, H2AC14, CCNH, POLR1H, SOCS5, S100A2, COX20, LRRC8D, SFTPA1, PYGL, AGPAT1, SLC27A4, PSMC3, ANKRD44, H3C1, AKT1, SEC24B, POU3F2, MEX3A, POLD2, AURKB, RNF111, CHRNA9, CARF, SECISBP2L, H2AC11, ALYREF, PPP2R1A, SREK1, SLC25A27, SLC3A2, PSMD1, FPGT-TNNI3K, LYPLA2, PSMD2, KIAA0232, INMT, CCDC174, SLC22A15, TMEM163, DTWD1, ZDHHC12, NAF1, AHCY, C6orf136, ZDHHC18, THOC3, TRPT1, SHCBP1, SORCS2, PGAM5, TAPT1, CCT3, ECT2, PTEN, YPEL5, F11, STEAP4, TTK, TENT4B, KMT5C, SETBP1, XPO5, OR2B6, DYNC2H1, CDH24, CFAP36, POP7, CLSPN, PUSL1, LARGE2, ADH1B, ZMYM3, FILIP1, RBCK1, MGAT4B, SUGT1, HSD17B10, ZFAND5, SCAPER, SPINK7, FBXL20, SRPK3, FBXO3, RMDN2, THAP8, GFAP, CAPN3, SMIM13, ZMYND11, COA5, FBXL18, HES4, SLC25A1, LAGE3, KLHDC7B, PPP1R35, SLC39A11, VSTM2L, CBX2, RAD51AP1, EMC2, STOX2, PLXNA3, RALGPS1, MPP7, SECISBP2, ZNF695, TCOF1, H3C11, SHMT2, MPHOSPH8, ERICH1, FAAP24, SEC23IP, CDKL1, STYXL1, ILF2, HSPA12A, JUP, PIK3C3, ANKRD34B, MTFR2, H4C14, CKM, P2RY11, H4C1, KRABD5, FEN1, WHAMM, NUDT2, TMSB10, PTCRA, GCC1, MAP6, DYNC2LI1, ATP6V0B, H2BC11, STARD3, C1orf35, LINS1, R3HCC1L, ZNF852, RRM2, FLYWCH2, LSM4, ZBTB20, TXNDC11, LRP6, RBPMS, KMT5B, SLK, ARHGAP33, ECI1, ERVW-1, MCM5, SH3BP1, RPS6KA4, CKAP5, POLI, MAD2L2, TGIF2, ANKRD9, NUP88, TSPYL6, EIF2AK1, ARL14EP, NFATC3, COG3, POC1A, ACOXL, CYP26B1, UBE2L6, PCGF5, CREB3L4, FLOT1, URB2, SSRP1, THAP6, IL36RN, LANCL2, MYOM2, N4BP2L1, SAE1, DHX9, COL1A1, C3orf52, CHID1, CAMKMT, GINS1, CHIC2, YKT6, PREPL, DDX11, KIF18B, SCGB3A2, ANAPC4, KLHL4, IL12A, H2BC3, DOLPP1, ALDH4A1, TMED4, TRPM4, VOPP1, EPM2AIP1, ANKRD29, MCM8, THOP1, HPRT1, UBL4A, ROS1, SPAG9, MYO19, COL4A3, ETFRF1, PSMB9, ZNF654, SPINDOC, USO1, FBXO11, APOE, LARP7, SPAG5, NUDCD2, ZNF668, GFRA1, RECQL4, VPS25, TAP1, CHCHD2, GCH1, RASGRP1, PGM2L1, HTR3A, CENPC, NAA10, ATF4, PDRG1, RRP8, PPP1R37, ESAM, ACP2, HLF, PCBP4, CCNE1, GANAB, PTCHD4, BLM, PARP12, AUP1, CHAF1A, CCNB1, ZFAND4, ARVCF, C8orf34, CCT6A, PYGO2, SGO2, TAF6, OSGEPL1, PPARD, TMEM121B, COMTD1, CCDC106, MYO9A, TDRD3, MYEF2, ITPA, MYOF, CAMP, TAPBP, DGCR6L, CHLSN, DISP3, PKD2L2, SCAND1, CERCAM, SLC6A8, EIF4EBP1, PGP, SLC29A4, VPS72, CDKN3, GPRIN1, PHF11, FBXO40, TAS2R30, H2BC14, LIMK1, YWHAG, DLGAP5, CDC45, PLEKHA1, KIF20A, PAQR4, ZNF484, C16orf86, TPP2, NUDT13, NMRK1, TOP2A, SMARCD1, GPKOW, IFI27L1, MED25, CD300LG, PTGES2, DUSP16, ADGRD1, ZC3H13, TULP1, CHEK1, CDC25A, EEF1AKMT2, LONRF2, CCL8, REEP2, HAUS5, DEPDC1B, BARD1, SCAF11, CDT1, TRMO, DOHH, CNPY3, H3C2, ACTR3C, KRR1, SLC46A2, H3C7, MALRD1, TESK1, OPRL1, KCNIP4, IFI44L, PFKL, MTMR10, ALKBH4, ZNF658, FIBP, FSD2, ABI3BP, PRR11, POFUT3, SFTPB, CHST1, CMC1, KNL1, ANKRD42, KCND2, ZDBF2, COX6B1, P4HA2, RFC2, CASD1, CEP68, PHF13, PTPRE, MED21, UCK2, GAL3ST2, AKR1A1, ANKH, PRSS12, TTBK2, DOK4, PRPF18, ZNF540, CEP250, YTHDC1, KIF23, KPTN, SCN3B, C21orf58, SCAF1, TCP11L2, PLA2G1B, HS6ST2, NOP56, AAR2, HLA-F, TNFRSF17, WARS1, SLC35A2, P3H2, MCM10, KCNN3, GPR156, LSR, PIAS1, PDE8A, RNF183, TPI1, GCNT4, NUDT5, TDP1, HYAL3, MECR, OAS3, THUMPD2, GALNT14, FAM241A, AP4M1, NELFB, PLPPR4, SCO2, HOXA11, KPNB1, DPH6, APMAP, CMTR1, TFDP1, IL6ST, GNA12, TACC1, EPOP, FEM1C, SPHK1, MMP11, RHEBL1, HAP1, MBNL1, RNF215, HMGB2, BDH2, MSH6, CCDC66, DHX16, SMIM29, CTSH, GDF7, APLN, C11orf65, ADHFE1, MAD2L1BP, ZC3HAV1L, PAPOLG, PPP1R14B, WDR41, CACNB4, SNTA1, MVB12A, IL6R, PYROXD1, C1orf21, ADSL, PPP6R1, MVD, APBA3, RHOG, GPR137, ZNF33B, NRG4, GTSE1, SHROOM4, H3C6, COA6, TMEM238L, PLEKHJ1, PLEK2, TRMT61A, NDUFV2, DEK, UBC, FANCB, MZT2A, RCOR2, CCDC137, ACKR2, ANGPT1, FGFR1OP2, RRP1, TMEM40, UPRT, FOXO6, SPARCL1, ATAD1, TEAD3, ANGPTL1, KIFC1, INO80D, SMIM17, MAPK10, LRP2BP, TIMELESS, SLC35B2, PKN1, SLC29A1, MXD3, LRRFIP2, MTMR7, SRM, TCAIM, CENPF, CARM1, MINDY3, BTRC, VARS1, PRKDC, NPHP3, VSIG2, DHX34, KCNJ12, LLGL1, ADSS1, HNRNPH3, EPC1, SOX4, ELAPOR2, TACO1, LRRC28, ABCA10, CNTD1, NXPH4, RBMS3, MYOCD, E2F3, S100P, CRMP1, FOLH1, SMG5, MON1A, ORC4, RRP36, PTGES, RPGR, TENT5A, SNCAIP, PSPH, CUEDC1, GYS1, IREB2, ZSWIM7, SEC14L6, LPAR2, FOXM1, DIAPH3, NMT1, BRICD5, ZNF37A, CTSE, SHF, SPINK1, ANAPC11, GBP7, FCHO2, PRMT5, HES6, ATP8A1, ECE1, NRBP1, H1-4, SLC3A1, SPATA32, DRAXIN, VWA8, MICB, TMEM39B, SETDB2, TMT1A, HELQ, PRMT1, GPR146, PLXNB3, TENT2, ORAI2, WFIKKN2, TCF3, MTOR, STN1, DTL, LSS, CAPRIN2, WDR5, SENP6, MYPOP, FOXB1, SENP8, QPCT, HLA-A, CRAT, ENPP3, SYNJ2, PTPRM, TACC3, SERINC2, ARIH1, FAM204A, SLC25A10, CCM2, TIAL1, NAALAD2, ATXN7L3, TEX10, RBM15, BBC3, TM2D3, RPUSD1, WNK1, SRPK1, NBPF11, CLK1, PSTK, IFITM10, RPL39L, DES, TUBA1C, TRDMT1, FAM222A, ORC1, FASTK, RORA, ACTN2, NUP210, IDH2, YARS1, CD200, FHIP2A, RUVBL2, H1-3, EXO1, DDAH2, H2BC15, KLB, RNF169, LEMD2, TOR3A, SAMD1, CCSER2, LY6G5C, NRM, MRTO4, RNF180, IER5L, JAZF1, MSX1, ECD, LRRFIP1, SLF2, EPB41L1, MTERF4, CCDC150, RHBG, NKAIN1, XXYLT1, FAM149B1, AP1B1, PRPF19, R3HDM4, PRPSAP1, LONRF1, HECTD2, COL11A2, SYNPO2, CDCA2, NLRP2, NUDT1, H4C4, PDK4, SHOC2, REPS2, STK38, POLDIP2, VEPH1, PEAK1, SNRNP35, JTB, CDKL2, PRKCSH, CTSV, ADAT3, SOHLH2, PDZD2, ZNF404, PTBP1, GINS4, TSR3, TICRR, ABCA8, AFF3, CRBN, MYO1H, PDZD8, SLC45A3, ZDHHC17, ICE2, SIAE, PLEKHG3, PHF19, FBXO25, PLN, SKP2, IDH3G, ZRSR2, ABRACL, FGF14, HNF1B, ARHGEF9, GJB2, BEND6, PLOD3, FRMD4B, CHEK2, NRSN2, MYH11, MTCH1, CAMK2N2, ACOT2, SPATA18, NEIL3, TERT, CLEC4F, LRRC45, TMEM106C, PPP4C, PRCD, BMPR1A, GCSAM, ITGA9, GLMP, KIF4A, CFAP206, BRME1, LYSET, PADI2, RPS27L, ZNF846, CCDC122, H2AX, ENTREP3, PON3, NEU1, PARM1, FBXO22, CUTC, ZNF14, SLC4A11, ANKHD1-EIF4EBP3, NCLN, BYSL, PSAT1, H3C4, CERT1, PAPPA, NSG1, ABRA, DRAP1, RRM1, CIB2, COPE, TAP2, HSD17B11, CYP2E1, ADCK2, H3C13, UBQLN4, HLA-B, G6PD, MELK, KCTD20, PKD1L3, WDR46, TXLNG, UBP1, LMAN2, RIMS2, INTS5, ANKRA2, RFNG, SCNM1, OMA1, FANCG, RMI2, XKR6, EBF1, IFITM1, DUS1L, TFPT, CHCHD10, BMP8A, MRPS31, NCAPD2, TRMT2A, LRFN3, PDE4C, GPI, ZNF496, DOC2B, ELK1, H2BC12L, PGM5, HMGXB4, CRELD2, HJURP, MRM1, CCNT2, IKZF5, CCL11, NCAPG2, PCF11, RMDN1, SBK1, CWF19L2, SAPCD2, TVP23A, UBALD2, BCO2, RANGAP1, EPN1, MAGED2, DGKZ, CREBRF, NECAB1, C1orf122, AFTPH, EDA2R, TMEM243, APOO, CLPSL1, TTC23, CDC20, DCP1B, ARID5B, KIF11, FLAD1, HILPDA, KLF16, MAGED1, S100A16, WDFY2, FDPS, RXFP2, CELSR3, CLTCL1, ISYNA1, SLCO3A1, SMNDC1, OSBPL9, ADAR, PIGB, SNRNP40, RDM1, RBL2, NDUFS7, H2BC18, VPS36, BBS2, HMBS, MBNL3, CDC6, CIZ1, RRM2B, FUT9, SLC45A2, FADS1, ERCC6L2, PTPN4, C6orf47, ABLIM1, TSPAN17, GINS3, TSSC4, MCM3, CHTF18, COPA, HASPIN, CYBRD1, GNL1, IGIP, MMP9, ANKRD35, AUNIP, TRAIP, CCNJ, CD302, IFI35, KCNJ15, HFE, ETV7, HERC4, CKAP2L, CCDC86, ZBTB22, BMP3, ADAMDEC1, ERCC6, UBE2S, TK1, ULBP3, EFEMP1, RRP1B, ADGRB2, SUPT20H, NR3C2, CHD2, SFTPD, MAPK12, ADAM8, POLR2F, ITGA8, BUB1, GSTK1, STOML2, ACOD1, ZNF660, PRKAG3, H2BC12, CDH19, CDCA7, EDRF1, NIPSNAP1, HNRNPA3, PLPPR1, VASN, CBS, ESR1, BTBD6, GRIA1, MDC1, NCBP3, MMP17, ABCD1, NGLY1, SORBS1, SNRK, ACSM3, POLQ, TRIM71, BMX, RPRD1B, ANKAR, AP5Z1, USP53, SNAP47, TFR2, IER3, H2AC4, DPP4, YPEL2, TEKTIP1, TNRC6C, UQCRC1, REEP4, GNPTAB, PSME2, NR2C2AP, CNTNAP2, WDFY3, RSAD2, CLPSL2, PYCR2, P3H4
Column: mmc2.xlsx-S1F-Unnamed_8
Caption: Table S1. Clinical information, clustering, and differential expression analysis of 88 Taiwan LUAD patients, related to Figure 1

Genes (61): NLRP2, IDO1, TRIM13, PRKDC, HLA-B, LIME1, PSMB9, SIRT2, ZNF683, IFITM1, DHX9, HLA-C, PSMB8, NONO, CLU, TAP2, MASP2, BTN3A2, OAS3, ARG1, C7, C4BPA, CGAS, ADAR, WRNIP1, TNFRSF17, CNPY3, TLR5, TRPM4, IRAK1, PIBF1, LILRB4, ACOD1, ISG15, CD7, ULBP3, BAG6, SKP2, SIGLEC10, C1RL, TRIM26, CD300LG, OAS1, HFE, IL36RN, HMGB2, EXO1, HLA-A, ULBP2, MICB, HLA-F, TRIM23, NLRP1, FBXO38, ILRUN, GBP1, TAP1, SFTPD, PDCD1, RSAD2, CHID1
Column: mmc6.xlsx-S5B-Unnamed_6
Caption: higher than G2 (Wilcoxon rank sum test, p ≦ 0.05) (Figure 5A, bottom panel; **Table S5**)  Table S5. PD-L1 expression and immune characteristics of three somatic mutation subtypes, related to Figure 5

Genes (64): MARCO, SARM1, TFEB, NONO, TAPBPL, TAP2, VSIG4, TRIM4, IDO1, SSC5D, PSMB9, EIF2AK2, TLR4, GBP1, FCN1, CD274, BTN3A3, PARP9, G3BP1, CLU, IFIH1, OTUB1, C1R, FCN2, TBKBP1, TFE3, B2M, ISG15, DTX3L, SFPQ, HLA-C, IFIT3, OASL, IFITM3, HERC5, C1QC, MX1, CD5L, CNPY3, BTN3A2, TNFSF13, CYBC1, PARP14, TAP1, LYAR, C1QB, HLA-E, AXL, TRIM25, C7, FCER1G, DDX60, PTMS, IFIT2, HLA-F, ZC3HAV1, PSMA1, OAS2, C4BPA, C4BPB, C1S, IFIT1, LGALS3, PCBP2
Column: mmc6.xlsx-S5C-Unnamed_6

Genes (76): PDE5A, FGF2, ITGAV, CPB2, CD274, TEK, NPR2, GSR, GUCY1A2, RFK, GSS, PSMB1, MAP4, MRC1, VWF, TPMT, XPO1, KIT, ALOX5, AQP3, PRKCA, GART, PSMB10, CACNA2D1, PRKCI, CRBN, CHD1, MS4A2, ADH1C, DCK, FCER1G, TXNRD1, RRM2B, PSMB9, IDE, PROS1, MMP15, IFNGR1, FCGR3A, C1S, FCER1A, C1R, P2RX4, DMD, AOC3, MMP14, TOP2A, FASN, F2R, ACP3, MAOA, LDHB, NFKB1, DPEP1, TLR4, ADRA2A, CDK6, HLA-DRB1, M6PR, PSMB2, NISCH, MAOB, ICAM1, PRDX5, POLA1, SLC18A2, DNMT1, GGPS1, KLKB1, ADH1B, PLAUR, PTGS1, AXL, PLCL1, EZH2, HSP90AA1
Column: mmc7.xlsx-S6C-Unnamed_2
Caption: gene set at both transcriptomic and proteomic levels (BH FDR < 0.05) (Figure 6A; **Table S6**)  Table S6. Drug repositioning and therapeutic targets, related to Figure 6

Genes (30): RRM2B, AXL, FGF2, PRKCA, TLR4, CHD1, PSMB2, CD274, DCK, TXNRD1, DNMT1, TOP2A, ITGAV, KIT, GART, ACP3, GSR, CRBN, FCGR3A, PTGS1, PSMB10, MAP4, IFNGR1, ALOX5, NFKB1, CDK6, TEK, PSMB1, POLA1, PSMB9
Column: mmc7.xlsx-S6D-Unnamed_3
Caption: gene set at both transcriptomic and proteomic levels (BH FDR < 0.05) (Figure 6A; **Table S6**)  Table S6. Drug repositioning and therapeutic targets, related to Figure 6

Genes (46): ICAM1, MS4A2, DMD, PRDX5, MAOB, C1R, SLC18A2, ADH1B, CPB2, DPEP1, GGPS1, AQP3, ADH1C, GUCY1A2, EZH2, HLA-DRB1, NISCH, MMP15, NPR2, LDHB, M6PR, MAOA, FASN, TPMT, C1S, FCER1G, PLCL1, P2RX4, ADRA2A, PRKCI, FCER1A, PROS1, MRC1, VWF, HSP90AA1, XPO1, CACNA2D1, PLAUR, PDE5A, KLKB1, IDE, AOC3, MMP14, F2R, RFK, GSS
Column: mmc7.xlsx-S6E-Unnamed_3
Caption: gene set at both transcriptomic and proteomic levels (BH FDR < 0.05) (Figure 6A; **Table S6**)  Table S6. Drug repositioning and therapeutic targets, related to Figure 6

Genes (122): RHBDF2, AXL, PRKACA, PARK7, ITPR1, ADSS1, PSPH, PRKG1, BMP1, SARDH, ASNS, GPHN, GMPPB, SPR, CAPN1, GPX7, AARS1, GPD1L, GNPAT, PYGM, POMGNT2, PCBD1, DDX6, NAA10, ACACA, WARS1, CIT, POLD1, PSAT1, TPI1, ELAC2, B4GALT1, TALDO1, AKT2, EPHA3, PANK2, SRD5A3, PLCD1, ACTN2, AGPS, MCM5, ATP6AP2, HSD17B4, HGF, GALE, PARP9, ERLIN1, MCM2, QDPR, TAP2, SHPK, FKBP10, SLC39A8, PLOD3, MSMO1, GPX4, IFIH1, PHYH, PLOD2, ERBB3, TREX1, SLC25A19, IARS1, ABCD3, P3H1, GALT, GATM, DNM1L, PLN, PPT1, TMC8, AHCY, KARS1, CAPN5, CTSA, RARS1, NEU1, PTPN11, ASPA, PORCN, NSDHL, LOXL3, ATP1A2, FMO3, GMPS, MTHFR, LARS1, CD151, SPAST, BRCC3, HAAO, PLOD1, SYT1, EZH2, CANT1, ACY1, MAP3K20, TRIM33, MCM4, GRHPR, PRNP, MPI, UBA1, ABHD5, PGM1, IMPA1, ACP2, DCPS, RNF213, HNMT, ADCY5, ACOX1, DMD, NAXE, SUGCT, TAP1, ABCD1, ANK2, PREPL, PEX14, PLCB4, PPP1CB
Column: mmc7.xlsx-S6F-Unnamed_3
Caption: gene set at both transcriptomic and proteomic levels (BH FDR < 0.05) (Figure 6A; **Table S6**)  Table S6. Drug repositioning and therapeutic targets, related to Figure 6

Genes (111): YWHAG, MDFI, KNL1, WDR76, APOL1, ZNF791, TMEM163, PPP3CC, KPNA2, CENPC, HROB, ZFP3, ZNF14, PLEK2, BUB1B, CCNB2, UCK2, ECT2, RPS6KA4, COL1A1, PSMD1, BCLAF3, ALDOA, HJURP, GPRIN1, ADGRB2, CCNB1, KREMEN2, PPP2R1A, INCENP, PLAU, CEP55, RMDN2, CENPA, MPP7, PLK1, HMGA1, KIF11, PSMD2, ANLN, KIF14, S100A16, TOP2A, MTFR2, GANC, VARS1, HLF, PXK, DIAPH3, IER5L, CENPU, CDC25C, ARHGDIA, DEPDC1B, ZNF44, MRPL12, SLC2A1, TK1, ARHGEF19, HES6, BUB1, NCAPH, MELK, ANKRD29, COA5, PRR11, SAPCD2, TUBA1C, MCM5, SERINC2, GJB2, PKP3, DLGAP5, PLPPR1, ARHGAP11A, CES1, CKAP2L, CDCA4, CDK1, FOXM1, GTSE1, PKMYT1, CCDC137, KIF20A, PLPP5, TPX2, ZNF248, FLRT3, DGCR6L, LRP8, ESPL1, TMEM243, MBOAT7, LRRC42, ARID4A, ESYT3, NEIL3, PTPN4, EIF4A3, BEND5, NKIRAS1, APLN, GPR37, OMA1, TMC7, NBPF11, BDH2, ASPM, AREG, NSMCE4A, TEDC2
Column: mmc5.xlsx-S4B-Table_S4B_Expressions_of_80_unfavorable_and_32_favorable_lung_cancer_prognostic_genes_Related_to_Figure_4; mmc5.xlsx-S4B-Unnamed_8
Caption: are significantly associated with cancer-related prognostic genes (BH adj. p = 4.02E-25) (Figure S7; **Table S4**)  Table S4. Cancer-related prognostic gene set enrichment analysis on the differentially expressed genes, related to Figure 4

Genes (259): ARID2, CEP250, SYCP3, TTN, KIF20A, NUSAP1, UBQLN4, PSMD13, PSMB8, NCAPD3, NOC2L, FEN1, NUP188, SIRT6, CLSPN, FANCA, LMNB1, CDK1, POLD1, TK1, RPAIN, XRCC2, CCNH, TIMELESS, TMEM161A, PPP4C, POLD2, KIF2C, RNASEH2A, PSMB3, HAUS5, XPA, FANCI, CHAF1A, CENPK, MAD2L2, NEIL3, AURKA, HDAC1, BLM, CHEK1, UNG, BABAM1, RUVBL2, MSH6, FANCG, CDCA8, RRM2B, GMNN, CENPU, DTL, PSMB5, TFPT, ANAPC4, NAA10, POLE4, NCAPH, TERF2IP, WDHD1, FKBPL, FBXO6, MCM8, KPNB1, NUP88, RBL1, DHX9, RCC2, PRPF19, YWHAG, MYBL2, MZT2B, NUP210, CDKN2A, NUP62, RRM2, GINS3, NUP85, ISY1, ERCC2, ZWINT, CDC45, INCENP, UBE2T, MDM2, PSMD4, ZSWIM7, MND1, SRPK1, PIF1, PSMD2, MSH2, KIN, CCNB2, POLK, FOXM1, CHEK2, RFC4, POLR2F, CHD9, POLI, BRIP1, SMC5, ORC6, ORC4, RNF111, TRIM28, PSMA7, AURKB, POLA2, CDC6, TSPYL6, MCM10, PCNA, MCM3, ERCC6, PARP1, TPX2, HJURP, HIRA, XRCC1, DSN1, CCNB1, EXO1, UHRF1, SMARCB1, SIRT2, XPC, TUBA1C, SKP2, PSMC4, CDT1, SSRP1, TOP2A, AUNIP, PCBP4, LEMD2, BRCA1, CHAF1B, BUB1, CENPL, RANGAP1, CHD2, ANAPC11, NCAPG2, VCP, PPP2R1A, POLR2I, E2F1, CKAP5, TUBB, ETAA1, PSMD1, USP47, EME1, ASF1B, PHF13, LIG1, CDC20, UBE2D3, CDC7, PSMD3, PDS5A, USP3, RMI2, OFD1, GINS1, FANCB, HMGB2, PTTG1, MCM7, MCM2, CDC25A, TICRR, TDP1, CHTF18, RFC2, AKT1, MCM5, ISG15, PRKDC, NCAPH2, KIF23, UBE2C, SPC24, CENPA, PSMB9, WRNIP1, CCNE1, E2F3, RECQL4, MZT2A, CCP110, PSMA5, RNF169, BUB1B, KAT6B, UBC, TERT, CENPE, TUBA1B, UBE2L6, TSPYL2, SUPT16H, CENPI, E2F2, DKC1, ESPL1, HELQ, ERCC6L2, PSMC3, ERCC5, CENPM, NDC80, CDCA5, NUDT1, EYA2, BARD1, RCHY1, RCC1, DEK, INO80D, AP5S1, GTSE1, PLK1, TUBG1, PSME2, SIRT1, SKA1, NCAPD2, NONO, WDR48, CENPC, RAD51AP1, CDK2, HMGA1, MDC1, DDX11, PPP1R12B, CENPF, NUP205, TFDP1, AP5Z1, PKMYT1, USO1, ORC1, MCM6, BOD1L1, GPS1, FANCE, NSMCE4A, USP45, GINS4, MCM4, DAXX, PPP2R5D, POLQ, RBL2, BTRC, CDC25C
Column: mmc3.xlsx-S2B-Unnamed_8
Caption: patients was 63.47, and a majority (86.36%) of the patients were never-smokers (Figure 1A; **Table S1**)  Table S2. Biological characteristics of three somatic mutation subtypes, related to Figure 2

Genes (5): PSMB1, PSME1, PSMB2, PSMB3, PSMA6
Column: mmc3.xlsx-S2C-Unnamed_11
Caption: patients was 63.47, and a majority (86.36%) of the patients were never-smokers (Figure 1A; **Table S1**)  Table S2. Biological characteristics of three somatic mutation subtypes, related to Figure 2

Genes (7): PSMA2, PSMA7, PSMB9, PSMB10, PSMA4, PSMA5, PSMA1
Column: mmc3.xlsx-S2D-Unnamed_11
Caption: patients was 63.47, and a majority (86.36%) of the patients were never-smokers (Figure 1A; **Table S1**)  Table S2. Biological characteristics of three somatic mutation subtypes, related to Figure 2

Genes (14): PSME2, PSMC4, PSMB3, PSMD4, PSMD2, PSMB5, PSMD3, PSMA5, PSMB9, PSMB8, PSMD1, PSMC3, PSMA7, PSMD13
Column: mmc3.xlsx-S2E-Unnamed_11
Caption: patients was 63.47, and a majority (86.36%) of the patients were never-smokers (Figure 1A; **Table S1**)  Table S2. Biological characteristics of three somatic mutation subtypes, related to Figure 2

Paper: PMC8188494
